Gene lists read by software from the paper's tables and supplementary files (Rummagene). Names were converted to human gene symbols, whatever the organism studied; row order is not kept.

Genes (8): SOCS1 SOCS4 SOCS2 KRT19 SOCS6 SOCS7 SOCS5 SOCS3
Column: ijmm-38-05-1349.nxml--Primers
Caption: gene and values were subsequently normalised against this gene. Primer details are provided in **Table I**  Primers used in the present studySOCS1SOCS2SOCS3SOCS4SOCS5SOCS6SOCS7CK19

Paper: PMC5065297
